Gene lists read by software from the paper's tables and supplementary files (Rummagene). Names were converted to human gene symbols, whatever the organism studied; row order is not kept.

Genes (8): EMC6, EMC7, EMC3, EMC2, EMC1, EMC8, EMC4, MMGT1
Column: main.nxml--Unnamed_0
Caption: encoding genes are critical for growth, as predicted by a genome wide CRISPR screen (**Table 1**)  . A summary of the data available for homologs of the EMC components in two model apicomplexans, Toxoplasma gondii, and Plasmodium falciparum. Fitness scores for Toxoplasma are from the study by Sidik et al. [40], and for Plasmodium falciparum are from a PiggyBac screen [41]. In both, lower score reflects higher contribution to fitness. Localisation prediction is based on localisation of organelle proteins by isotope tagging in Toxoplasma [42]. Presence in a complexome analysis provides evidence for belonging to the same complex [17]Gene IDEMC1EMC2EMC3EMC4EMC5EMC6EMC7EMC8

Paper: PMC9586877
